Paper: PMC3775732
Source: Rummagene, which extracts columns of genes from supplementary tables. Genes are given as human symbols even where the study used another organism, and not in the table's order.

Column: pone.0074893.nxml--Unnamed_0
Caption: a surprising finding in this patient population with hypogammaglobulinemia and known adaptive immune defects (**Table 6**)  Down regulated genes: Healthy controls vs. All CVIDIGJLRRN3IGLL1MYOM2CNTNAP2FCGBPTNFRSF17COBLL1VPREB3TPM2BACH2EPHA1SLC16A10COCHTAF15OSBPL10EFHC2TCEA3AXIN2KLHL3
Genes (20): CNTNAP2, VPREB3, BACH2, OSBPL10, LRRN3, TAF15, SLC16A10, MYOM2, TPM2, JCHAIN, COBLL1, TCEA3, EPHA1, TNFRSF17, KLHL3, IGLL1, EFHC2, COCH, FCGBP, AXIN2
